Paper: PMC7176499
Gene lists read by software from the paper's tables and supplementary files (Rummagene). Names were converted to human gene symbols, whatever the organism studied; row order is not kept.

Column: JNM-26-248.nxml--Tight_junction_protein
Caption: EPS group than in the male control group (P = 0.023) (Fig. 3 and **Table 4**)  Comparison of Tight Junction Protein mRNA Expression Levels in Functional Dyspepsia Subtype According to Sex in Helicobacter pylori Uninfected SubjectsCLDN1MaleFemaleP-value (male vs female)CLDN2CLDN4OCLNZO-1
Genes (6): CLDN1, CLDN2, CLDN4, OCA2, OCLN, TJP1
